Gene lists read by software from the paper's tables and supplementary files (Rummagene). Names were converted to human gene symbols, whatever the organism studied; row order is not kept.

Genes (23): ENO1 STAB1 LDLR ACOX1 SCD GAPDH FASN CPT1A MTTP ACAD11 GBE1 PYGL HK1 ELOVL6 CEPT1 SLC2A2 APOB PDHA1 ACSL1 LIPC ACLY GYS2 GPAM
Column: mmc1.docx-1-Gene_symbole

Paper: PMC13625788
